Paper: PMC6085508
Gene lists read by software from the paper's tables and supplementary files (Rummagene). Names were converted to human gene symbols, whatever the organism studied; row order is not kept.

Column: mmc1.doc-1-Supplemental_Table_2_Potential_functions_of_the_studied_polymorphisms_as_predicted_by_SNPinfo_online_software_https_snpinfo_niehs_nih_gov_snpinfo_snpfunc_html; main.nxml--Gene
Caption: Supplementary material
Genes (5): APEX1 FEN1 LIG3 PARP1 XRCC1
